Paper: PMC5922022
Source: Rummagene, which extracts columns of genes from supplementary tables. Genes are given as human symbols even where the study used another organism, and not in the table's order.

Column: 12885_2018_4373_MOESM3_ESM.xls-Baetke_results-Gene_Name
Caption: genes in the cholesterol pathway showed negative cancer-to-normal fold-changes in that study (Additional file **3**)  Fold-changes from the studies by Baetke et al... and Mortensen et al. (XLS 36 kb)
Genes (38): ABCA1, ABCG1, ACAT1, ACAT2, CEL, CYP24A1, CYP27B1, CYP2R1, CYP51A1, DHCR24, DHCR7, EBP, FAXDC2, FDFT1, FDPS, GGPS1, HMGCR, HMGCS1, HMGCS2, HSD17B7, IDI1, IDI2, LDLR, LIPA, LSS, MSMO1, MVD, MVK, NSDHL, PMVK, RXRA, SC5D, SOAT1, SOAT2, SQLE, SREBF1, SREBF2, TM7SF2

Column: 12885_2018_4373_MOESM3_ESM.xls-Mortensen_results-Log2_Fold_changes_of_cholesterol_genes_from_the_Mortensen_study_on_laser_dissected_material_Total_50_samples_36_Cancer_and_14_Normal; 12885_2018_Article_4373.nxml--Gene_symbol; 12885_2018_4373_MOESM2_ESM.xls-table_complete-Unnamed_0; 12885_2018_4373_MOESM2_ESM.xls-table_complete-Unnamed_11; 12885_2018_4373_MOESM2_ESM.xls-table_complete-Unnamed_22; and 4 more
Caption: genes in the cholesterol pathway showed negative cancer-to-normal fold-changes in that study (Additional file **3**)  Fold-changes from the studies by Baetke et al... and Mortensen et al. (XLS 36 kb)
Genes (48): ABCA1, ABCG1, ACAT1, ACAT2, AMFR, APOE, CEL, CYP51A1, DHCR24, DHCR7, EBP, FAXDC2, FDFT1, FDPS, GGPS1, HMGCR, HMGCS1, HMGCS2, HSD17B7, IDI1, IDI2, INSIG1, INSIG2, LDLR, LIPA, LSS, MBTPS1, MBTPS2, MSMO1, MVD, MVK, MYLIP, NR1H2, NR1H3, NSDHL, PMVK, RXRA, RXRB, SC5D, SCAP, SLCO1B3, SLCO2B1, SOAT1, SOAT2, SQLE, SREBF1, SREBF2, TM7SF2

Column: 12885_2018_Article_4373.nxml--Alternative_symbol
Caption: Cholesterol genes were selected from KEGG [**2**]  Overview of genes related to cholesterol synthesis assessed for differential expressionC5orf4SC4MOLSC5DLS1PS2PGP78LXRALXRBIDOL
Genes (9): AMFR, FAXDC2, MBTPS1, MBTPS2, MSMO1, MYLIP, NR1H2, NR1H3, SC5D
